Gene lists read by software from the paper's tables and supplementary files (Rummagene). Names were converted to human gene symbols, whatever the organism studied; row order is not kept.

Genes (35): CD70, IFNGR1, CD14, ANPEP, CSF3R, CD46, SDC1, CSF2RB, NECTIN1, CD109, ICOS, THBD, CSF2RA, PTPRJ, ITGAE, TNFRSF4, IL3RA, MCAM, VTCN1, KIT, IL6R, VCAM1, IL2RB, F3, LAMP2, CCR10, MME, CD2, ACE, FLT3, IL7R, SEMA4D, TNFRSF9, NECTIN2, LAMP1
Column: main.nxml-Supplementary_Table_S3-Plate_1

Genes (43): NCR2, TNFRSF10A, CR1, CD33, FZD4, TNFRSF10B, TNFSF4, BST2, CD276, ITGB1, SIGLEC7, CD4, CD34, TNFRSF8, CD27, CLEC4A, PDCD1, ICOSLG, NGFR, FGFR4, ENTPD1, TLR10, IL21R, MCAM, CD38, CD28, CDH2, NCR3, KDR, HAVCR1, ERBB2, CDH1, ATP1B3, CD244, NCR1, KLRK1, TNFRSF13C, TNFRSF12A, TNFRSF10C, SCARB1, TREM1, PECAM1, HAVCR2
Column: main.nxml-Supplementary_Table_S3-Plate_2

Genes (27): HLA-E, FOLH1, TNFRSF14, KLRF1, DLL4, SLAMF6, EGFR, MERTK, MUC13, NPC1, LY6G6D, MSC, IL21R, TM4SF20, PROM1, SIGLEC7, ALPL, GPR19, TNFRSF25, DLL1, APCDD1, TREML2, CRLF2, FLT4, ROR1, SUSD2, ADGRG1
Column: main.nxml-Supplementary_Table_S3-Plate_3

Genes (37): ALCAM, SIGLEC5, TSPAN7, CD200R1, CD19, CD40LG, SIGLEC1, CD180, CR2, ADAM10, FUT4, SIRPG, CXCR3, SLAMF1, CD163, IGLL1, CD226, IGF1R, CD151, CD164, KLRB1, CCR4, MUC1, CCR1, IL18R1, CXCR5, CD200, FCER2, ENPP3, VPREB1, CD207, ITGB2, SELPLG, MRC1, LY9, FASLG, LAG3
Column: main.nxml-Supplementary_Table_S3-Plate_1_1

Genes (39): CD48, CD40, KLRD1, SPN, CD82, CD80, CD99, CD93, CD6, CD74, ICAM1, ICAM3, NT5E, PLAUR, CD44, CD96, CXCL16, ITGA2B, FCAR, LILRA5, FAS, SELL, SELP, CD81, PTPRC, NCAM1, THY1, CD69, CD47, CD5, CD83, ITGB3, CD58, ITGA1, SELE, CD9, FCGR1A, CD63, CD55
Column: main.nxml-Supplementary_Table_S3-Plate_2_1

Genes (40): PVR, CXCR6, CD36, CLEC10A, TFRC, ICAM2, GPR83, CLEC12A, CRTAM, IL6ST, BTLA, C5AR1, PRNP, CDH5, CLEC7A, CD209, DPP4, ITGB4, ABCB1, FPR3, CLEC9A, TLR2, CD7, CD84, FCRL5, CTLA4, IL4R, CXCR4, ITGAV, CD59, CCR7, TLR4, CD24, CCR2, TNFRSF18, NRP1, IL17RA, CCRL2, TNFRSF17, CLEC4C
Column: main.nxml-Supplementary_Table_S3-Plate_3_1

Genes (8): ICAM1, NLRC5, PSMB10, TAP1, PSMB8, PSMB9, TAP2, GAPDH
Column: main.nxml-Supplementary_Table_S4-Target_Gene

Genes (7): B2M, PSMB10, TAP2, PSMB9, PDIA3, PSMB8, TAP1
Column: main.nxml-Supplementary_Table_S5-Target_Protein

Paper: PMC11759630
